Paper: PMC10094594
Gene lists read by software from the paper's tables and supplementary files (Rummagene). Names were converted to human gene symbols, whatever the organism studied; row order is not kept.

Column: foods-12-01522.nxml--Unnamed_0
Caption: mean values for the textural properties of the different SCAs can be found in **Table 5**  Texture properties of the nine spreadable cheese analogues. Values show means ± standard deviations, n = 36C1C2C3C4C5C6C7C8C9
Genes (7): C9 C6 C3 C7 C5 C2 C4A
